Gene lists read by software from the paper's tables and supplementary files (Rummagene). Names were converted to human gene symbols, whatever the organism studied; row order is not kept.

Genes (5): DIO2 UBA7 DIO3 MAB21L3 ACKR2
Column: tau-11-04-439.nxml--Donor_ID
Caption: The animals used in the study were male Bama miniature pigs (12–15 kg) (**Table 1**)  Basic information of the male Bama miniature pigsD1D2D3D4D5D6D7D8

Paper: PMC9085933
